Paper: PMC12903452 (part 2 of 2)
Gene lists read by software from the paper's tables and supplementary files (Rummagene). Names were converted to human gene symbols, whatever the organism studied; row order is not kept.

Column: mmc9.xlsx-ST4-1_Off_Target_Effects_due_to-Target
Genes (390): AAMP, AARS1, ACO2, ACTR8, AFG3L2, ANLN, AP2S1, ARF1, ARF6, ARID1A, ATAD5, ATP5F1B, ATP6V1E1, ATXN2, ATXN7, BACC1, BBS9, BCAS2, BCCIP, BCL2L1, BCOR, BOD1L1, BRD8, BUB1B, CCAR1, CCDC12, CCDC59, CCND1, CCNH, CCT2, CCT5, CDC40, CDC73, CDK12, CDK6, CDK9, CENPE, CEP350, CFLAR, CHAF1A, CHD4, CHERP, CHMP2A, CHMP4B, CLASRP, CLEC11A, CLN6, CLN8, CLNS1A, CNOT1, CNOT9, COX16, COX5B, CPNE1, CPSF1, CPSF4, CRYZ, CSNK2B, CSTF3, CTR9, CTSD, CUL1, CWC15, DBR1, DCTN6, DDIT4, DDX23, DDX39B, DDX46, DGCR8, DHPS, DIMT1, DMAP1, DNAJC9, DR1, DYNC1H1, EEF1A1, EIF1, EIF1AD, EIF1AX, EIF2B1, EIF2B2, EIF3B, EIF3C, EIF3F, EIF3G, EIF3H, EIF3J, EIF3M, EIF4A2, EIF4E, EIF4EBP1, EIF4G1, EIF4G2, EIF5A, ELAC2, ELF2, ELOF1, ELP3, EME1, EP400, ESS2, EXOSC2, EXOSC3, EXOSC6, EXOSC8, EZH2, FAM50A, FAU, FBXO46, FDPS, FRS2, FXN, GABPA, GCSH, GFER, GFM1, GIGYF2, GLRX3, GON4L, GPX4, GRB2, GTF2H2, GUK1, HARS2, HDAC3, HIF1AN, HMGCS1, HNF1A, HNF1B, HNRNPA1, HNRNPC, HNRNPH1, HNRNPK, HNRNPM, HNRNPU, HPS5, HSD17B12, HSPA8, HTR1D, ING3, INO80C, INTS10, INTS11, INTS12, INTS5, INTS6, INTS8, IPO7, ISCU, ITGAV, ITGB1BP1, KIAA1143, LAGE3, LAMTOR5, LAPTM4A, LARS1, LCORL, LENG8, LMNA, LPCAT2, LRPPRC, LSM10, LSM2, LSM5, LSM6, LSS, LUC7L3, LYRM2, MAD2L1BP, MAX, MBD3, MCM3AP, MCM6, MEAF6, MED10, MED17, MED18, MED27, MED28, MED4, MED7, MED8, MED9, METTL26, METTL3, MMADHC, MMS19, MRPL10, MRPL16, MRPL18, MRPL21, MRPL22, MRPL27, MRPL30, MRPL32, MRPL34, MRPL36, MRPL38, MRPL39, MRPL41, MRPL42, MRPL48, MRPL55, MRPS11, MRPS12, MRPS18A, MRPS27, MRPS33, MRPS35, MTERF3, MVK, NCAPG, NCBP1, NDUFB1, NEDD8, NEFL, NFRKB, NOLC1, NRDE2, NSL1, NSMCE4A, NT5DC1, NUDCD3, NUDT21, NUP153, NXT1, OGFOD1, ORC6, PAF1, PAM16, PARD3B, PAXBP1, PCBP1, PDCD5, PEX6, PFDN6, PGRMC1, PIM1, PKMYT1, PMPCA, PNISR, PNKP, PNPT1, POLD2, POLR1D, POLR2I, POLR2J, POLR2L, POLR3G, POP5, POU5F1, POU5F1B, PPIG, PPM1G, PPP1CB, PPP1R35, PPP4R2, PPRC1, PPT1, PRDM14, PRDM15, PRKCG, PRPF31, PRPF38B, PRPF40A, PSMA2, PSMB3, PSMC1, PWP1, QKI, RAB3B, RAB7A, RABGGTB, RAMAC, RBBP5, RBM27, RBM42, RBMX, RCC1L, RFC2, RFT1, RLF, RNF25, ROMO1, RPA3, RPL11, RPL22L1, RPL28, RPL5, RPLP2, RPP21, RPS12, RPS8, RRP7A, RTF1, SAE1, SALL2, SBNO1, SCAP, SDE2, SEC61G, SEC62, SETD1A, SETD5, SF3B1, SFRP1, SLC7A6OS, SMARCC1, SMC6, SNAP23, SNAPC1, SNAPC2, SNRNP35, SNRNP70, SNRPA, SNRPA1, SNRPF, SNRPN, SPCS2, SPCS3, SQLE, SRF, SRP14, SRP54, SRP72, SRP9, SRPK2, SRRM2, SRRT, SRSF1, SRSF7, STAT3, SUPT4H1, SUPT5H, SUPT6H, TADA1, TADA2A, TAF10, TAF13, TAF1D, TAF2, TAF5, TAF7, TAF8, TARDBP, TARS2, TCERG1, THAP11, THOC2, THOC3, TIMM22, TMEM258, TOMM20, TOP2A, TRIAP1, TRMT6, TSPAN6, TUFM, TYMS, U2AF2, UBA2, UBA3, UBOX5, UFD1, UQCR11, USP36, VHL, WARS1, WDHD1, WDR1, WDR18, WDR33, WDR41, WDR70, YARS2, YJU2, YRDC, YTHDC1, YTHDF2, YWHAB, ZC3H13, ZC3H18, ZFYVE21, ZMAT2, ZNF205, ZNF281, ZNF526, ZNF611, ZSWIM7

Column: mmc9.xlsx-ST4-1_Off_Target_Effects_due_to-Expressed_Gene
Genes (1643): AARS1, ABCB7, ABCC1, ABCC8, ABLIM1, ACACA, ACADVL, ACAP2, ACIN1, ACLY, ACOT7, ACOT8, ACP1, ACTB, ACTC1, ACTG1, ACY1, ADAM10, ADAMTS1, ADD1, ADGRL1, ADGRL2, ADI1, ADISSP, ADM, ADRM1, ADSL, AEBP2, AGO1, AGPAT5, AGRN, AHCY, AIG1, AIMP1, AIMP2, AIRIM, AK3, AK6, AKAP1, AKAP11, AKAP13, AKT1S1, AKT2, ALDH4A1, ALG1, ALG5, ALKBH5, AMOTL1, AMT, AMZ2, ANAPC4, ANAPC7, ANK2, ANK3, ANKRD17, ANKRD28, ANKS1A, ANOS1, ANP32A, ANXA7, AP1B1, AP1S2, AP2A2, AP3B1, AP3D1, APBB2, API5, APIP, APP, APTX, AR, ARF1, ARFGEF1, ARFGEF2, ARFIP2, ARHGAP17, ARHGAP21, ARHGAP35, ARHGAP5, ARHGDIA, ARHGEF10, ARHGEF39, ARID1A, ARID2, ARID3A, ARID4B, ARL1, ARL4A, ARL6IP6, ARMC6, ARMC8, ARMCX2, ARMCX3, ARSK, ASAP1, ASCC3, ASF1B, ASH1L, ASPSCR1, ATAD3B, ATAD5, ATCAY, ATF1, ATF5, ATG101, ATG4B, ATG4D, ATL2, ATL3, ATP11C, ATP1B1, ATP6V0A1, ATPAF1, ATRX, AURKAIP1, AURKB, AUTS2, AXIN1, AZIN1, B9D1, BACH1, BAG6, BAMBI, BANF1, BAZ1A, BAZ1B, BAZ2A, BBS7, BBX, BCAP29, BCKDHB, BCL11A, BCL2L13, BCL7B, BCL9L, BCOR, BCR, BICD1, BLOC1S2, BLOC1S4, BLTP2, BLVRA, BNIP2, BNIP3, BNIP3L, BORCS8, BRD2, BRD3, BRD9, BRIX1, BSCL2, BSG, BTBD1, BTBD3, BTBD7, BUB1, BUB1B, BZW2, C14orf119, C19orf53, C1orf122, C1orf198, C20orf96, C22orf39, C2orf68, C6orf62, C8orf82, CA14, CACNA1A, CAD, CALB1, CALCOCO2, CALM1, CALM3, CALR, CAMKMT, CAMTA1, CANX, CAPNS1, CARM1, CARS1, CARS2, CBR1, CBX5, CCAR2, CCDC28B, CCDC34, CCDC66, CCDC77, CCDC86, CCDC91, CCM2, CCNA2, CCND3, CCNE1, CCNF, CCNL2, CCT2, CCT5, CD151, CD2BP2, CD59, CD81, CD9, CDC27, CDC34, CDC42BPB, CDC45, CDCA2, CDCP1, CDH1, CDH3, CDIPT, CDK1, CDK16, CDK4, CDK5RAP2, CDK6, CDK9, CDKN1C, CDKN2AIP, CDS2, CDYL, CEBPB, CEBPZ, CECR2, CELF2, CENPA, CENPM, CENPV, CEP192, CEP20, CEP85, CERK, CERS2, CERS4, CERS5, CGN, CGNL1, CHD1, CHD2, CHD7, CHD9, CHERP, CHGA, CHKA, CHKB, CHLSN, CHMP1B, CHMP4B, CHTF18, CIRBP, CISD3, CKAP4, CKAP5, CLASP2, CLASRP, CLCN3, CLDN10, CLDN12, CLDN7, CLN3, CLN8, CLPP, CLPX, CLTB, CLTC, CLUH, CMAS, CMC1, CMTM6, CNDP2, CNN2, CNN3, CNOT7, CNPY3, CNTLN, COIL, COL1A1, COL26A1, COL4A1, COL4A2, COL6A1, COL6A2, COL9A3, COMMD10, COMMD7, COMTD1, COPE, COPS6, COPS7B, COTL1, COX16, COX5A, COX6B1, COX7A2L, COXFA4, CPD, CPSF2, CPSF3, CPVL, CRACR2B, CRBN, CRIPTO, CRK, CRLS1, CRMP1, CRNKL1, CSNK1G2, CSNK1G3, CSNK2A2, CSNK2B, CTCF, CTDNEP1, CTDP1, CTDSPL2, CTNNB1, CTNNBIP1, CTNNBL1, CTNND1, CTSA, CTSD, CTXN1, CUX1, CXADR, CXXC5, CYB561D2, DAAM1, DAP, DAXX, DAZAP1, DBI, DBNDD2, DCAF16, DCAKD, DCLK1, DCTN3, DCTN6, DCTPP1, DCXR, DDAH1, DDB1, DDB2, DDI2, DDIT4, DDR1, DDX1, DDX19A, DDX19B, DDX49, DDX5, DDX56, DECR1, DEK, DENND2B, DEXI, DGCR2, DGKZ, DHRS13, DHRSX, DHX15, DHX33, DHX36, DHX57, DIAPH1, DICER1, DIDO1, DLG5, DLGAP1, DLGAP4, DLGAP5, DNAAF5, DNAJA1, DNAJA3, DNAJB1, DNAJB12, DNAJC11, DNAJC15, DNASE2, DNM1L, DNM2, DNMBP, DNMT1, DNMT3A, DNPH1, DOHH, DOT1L, DPH3, DPH6, DPYSL2, DPYSL3, DSN1, DSP, DUS3L, DYM, DYNC1LI1, DYNLT1, DYRK1A, DZIP3, EARS2, EBNA1BP2, EBPL, ECHS1, EED, EEF1D, EEF2, EEF2KMT, EFNA4, EGLN3, EHBP1, EHMT2, EIF2AK1, EIF3B, EIF3G, EIF3J, EIF3M, EIF4A1, EIF4EBP1, EIF4EBP2, EIF4G2, EIF5, ELAC2, ELP2, ELP5, ELP6, EMB, EMC1, EMC6, EME1, EML4, EMP2, ENO1, ENO2, ENTREP3, ENY2, EP300, EPB41, EPCAM, EPN2, EPS15L1, ERC1, ERCC1, ERCC8, ERGIC3, ERI3, ERICH1, ERO1A, ERRFI1, ESD, ETS2, ETV5, ETV6, EXOC2, FA2H, FAH, FAM107B, FAM117A, FAM120A, FAM120AOS, FAM13A, FAM169A, FAM171A1, FAM217B, FAM234A, FAM32A, FANCG, FASTKD4, FAU, FBLIM1, FBLN1, FBRSL1, FBXL5, FBXO2, FBXO22, FBXO7, FCHO1, FDFT1, FEM1B, FEN1, FERMT2, FGD4, FGF2, FGFR1, FGFR1OP2, FHL3, FKBP10, FKBP1A, FKBP4, FKBP5, FLII, FLNA, FLNB, FLT1, FLYWCH2, FMR1, FOS, FOXM1, FOXN3, FOXP1, FPGS, FRYL, FSTL1, FTO, FUBP1, FUNDC1, FZD3, G3BP2, GABARAPL1, GABBR1, GABRB3, GAK, GAL, GALNT1, GAMT, GANAB, GATA6, GATC, GCAT, GCDH, GCLC, GCNT2, GEMIN4, GEN1, GET4, GFER, GGA2, GGH, GID8, GIPC1, GLT8D1, GLTP, GLUD1, GMDS, GMPR2, GNA12, GNAI2, GNB1, GNB2, GNG10, GNL1, GNL2, GNPNAT1, GOLGA4, GOLGA5, GOLIM4, GPANK1, GPATCH2L, GPATCH4, GPC2, GPC4, GPI, GPN2, GPS2, GPX4, GRB10, GRID2, GRN, GSE1, GTF2A1, GTF2E1, GTF2F2, GTF2H1, GTF2H3, GTF2IRD1, GTF3C2, GTPBP6, GUF1, GUSB, GXYLT1, GYG1, H1-0, H1-10, H3-3B, HACD3, HAGHL, HARS1, HDAC2, HDAC3, HDAC5, HECTD1, HELZ, HLA-B, HM13, HMGB1, HMGB2, HMGCS1, HMGN2, HMGN4, HMOX2, HNRNPD, HNRNPDL, HNRNPF, HNRNPH3, HNRNPLL, HNRNPM, HNRNPUL1, HNRNPUL2, HOOK2, HOOK3, HP1BP3, HPS4, HSBP1, HSP90AA1, HSPA13, HTATIP2, HTT, HUWE1, ICA1, ID1, ID3, IDH2, IDI1, IER2, IGBP1, IGF2BP1, IGFBP4, IGSF1, IKBIP, ILK, IMPA1, INF2, ING1, ING5, INO80, INS, INSIG1, INSR, INTS10, INTS12, IPO11, IPO7, IQGAP1, IRX2, ISCA2, ISOC1, ITGA6, ITGB1BP1, ITPR1, ITPR2, ITSN1, JARID2, JAZF1, JDP2, JMJD1C, JPH4, KANSL1, KAT8, KCNA1, KCNMB4, KCNN2, KCNQ2, KDELR2, KDM2B, KDM5A, KEAP1, KHDRBS3, KIAA0232, KIAA2013, KIF13A, KIF15, KIF1C, KIF20A, KIF3B, KIF4A, KLF3, KLF6, KLHDC3, KLHL42, KLHL7, KLHL9, KPNA3, KRAS, KRT8, KTN1, L1TD1, LAGE3, LAMP1, LAMTOR2, LAMTOR3, LARP4B, LARS2, LCMT1, LDB1, LDHA, LDHB, LEMD3, LENG8, LGALS3BP, LGALSL, LGR4, LHFPL2, LIAS, LINGO1, LITAF, LMBRD1, LMCD1, LMNB2, LOXL2, LPAR2, LPCAT1, LRIG1, LRP1, LRR1, LRRC41, LRRC8D, LRRN1, LSM12, LSM4, LSR, LUC7L, LYN, LYRM4, LYSET, LZIC, MACF1, MAD2L1BP, MAD2L2, MAEA, MAGI1, MAN2A1, MANF, MAP1S, MAP2K2, MAP2K6, MAPK14, MAPK6, MAPKAPK5, MAPRE1, MARCHF6, MARK2, MATK, MAZ, MBD1, MBD3, MBOAT7, MCM3, MCM8, MDC1, MDFI, MDK, MDM2, MDM4, ME2, MEA1, MEAF6, MED1, MED11, MED15, MED25, MED29, MED6, MED8, MELK, MEMO1, METRN, METTL17, METTL9, MEX3A, MEX3C, MFGE8, MGMT, MGRN1, MGST1, MIA2, MID1IP1, MIDN, MIEN1, MIOS, MIS18A, MITD1, MKNK2, MLLT10, MLLT11, MLST8, MMAB, MORC3, MPDZ, MPG, MPHOSPH10, MPHOSPH8, MPRIP, MPST, MRFAP1L1, MRGBP, MRPL11, MRPL13, MRPL17, MRPL2, MRPL20, MRPL27, MRPL32, MRPL36, MRPL41, MRPL46, MRPL48, MRPL49, MRPL54, MRPL57, MRPS12, MRPS15, MRPS16, MRPS27, MRPS5, MRTO4, MSANTD3, MSL1, MSN, MSRB1, MSRB2, MT1X, MTA2, MTERF3, MTFP1, MTHFD2L, MTMR14, MTMR9, MYBL2, MYCN, MYEF2, MYH9, MYL12A, MYL12B, MYO10, MYO1C, MYO5A, MYO9B, MZT1, NAA60, NADK, NAP1L1, NAP1L4, NAPA, NAPG, NASP, NAT10, NAT14, NAV2, NBAS, NCAPG, NCAPG2, NCKIPSD, NCLN, NCOA2, NCOA4, NCOA5, NCOR2, NDFIP2, NDUFA9, NDUFAF2, NDUFAF7, NDUFB10, NDUFS7, NDUFV2, NEDD4L, NEFL, NEFM, NELFA, NET1, NEU1, NF1, NFAT5, NFATC3, NFE2L1, NFX1, NFXL1, NGLY1, NHLRC2, NHSL3, NIPA2, NIPBL, NIPSNAP1, NISCH, NIT1, NLRP2, NME4, NMU, NOC2L, NOCT, NODAL, NOL12, NOLC1, NONO, NOP14, NPC2, NQO1, NR2F6, NRARP, NREP, NRM, NRP2, NRXN1, NSFL1C, NT5C, NT5C2, NT5C3A, NT5DC1, NT5DC2, NTAN1, NTHL1, NTS, NUCB2, NUDCD1, NUDT1, NUDT10, NUDT21, NUP37, NUP62, NUP93, NUP98, OAZ1, OFD1, OGFOD1, OLFM1, ORC5, OSBP, OSBPL10, OSBPL1A, OSBPL8, OSER1, OST4, OTUB1, OTX2, P4HA1, PABPC1, PABPC4, PABPN1, PACS2, PACSIN2, PACSIN3, PAK4, PALS1, PAM, PANK2, PARPBP, PATZ1, PCBD1, PCBP2, PCCA, PCGF2, PCMTD1, PCNP, PCNT, PCNX1, PCNX2, PCOLCE, PCYT2, PDCD5, PDCD6, PDCD6IP, PDCL, PDE12, PDE6D, PDE9A, PDGFA, PDHA1, PDHX, PDIA6, PDS5B, PDXK, PDZD11, PDZD8, PEDS1, PEG10, PELI1, PELO, PEMT, PEPD, PEX10, PEX16, PEX6, PFDN2, PFKP, PFN1, PGAM1, PGAP2, PGAP6, PGLS, PGP, PGRMC2, PHF13, PHF20, PHF23, PHLDA1, PHLDB1, PIAS2, PIAS3, PIK3R2, PIM3, PIP4K2A, PKDCC, PKNOX1, PLCB3, PLCG1, PLCXD1, PLD3, PLEC, PLEKHA1, PLEKHA5, PLEKHA8, PLEKHG4B, PLEKHJ1, PLEKHM2, PLIN3, PLPP2, PLPPR3, PLTP, PLXDC2, PMPCA, PNKD, PNN, PNP, PNPLA2, PNPLA4, PNPLA6, POLA2, POLD3, POLD4, POLR1C, POLR1D, POLR1G, POLR2E, POLR2H, POLR3K, PON2, POP1, POU5F1, POU5F1B, PPA2, PPDPF, PPHLN1, PPIE, PPIL4, PPM1A, PPM1G, PPP1CB, PPP1R14B, PPP2R2B, PPP2R5D, PPP2R5E, PPP4C, PPP4R1, PPP4R3B, PPP6R1, PPT1, PRDM15, PRDX4, PREP, PREPL, PRIM2, PRKACA, PRKACB, PRKAR1B, PRKCG, PRKCZ, PRMT1, PRMT2, PRMT7, PROM1, PRPF38B, PRPS2, PRR12, PRR14L, PRRC2A, PSAP, PSENEN, PSIP1, PSMA2, PSMB10, PSMD11, PSMD12, PSMD13, PSME4, PSMF1, PSMG1, PSMG2, PTDSS1, PTEN, PTGES2, PTGR1, PTMS, PTOV1, PTP4A2, PTPN1, PTPN12, PTPN9, PTPRD, PTPRS, PTRHD1, PUM3, PURB, PUS7L, PUSL1, PXN, PYCARD, PYURF, QDPR, QRICH1, QSER1, R3HCC1, R3HDM1, RAB11B, RAB15, RAB18, RAB21, RAB2A, RAB31, RAB3B, RAB5A, RAB5C, RAB6A, RABEP1, RABL6, RAD1, RAD17, RAI14, RALBP1, RALGAPA1, RALGPS2, RANBP1, RANBP3, RANBP6, RANGAP1, RAP1B, RAPGEF1, RARG, RASGRP2, RB1CC1, RBAK, RBBP6, RBCK1, RBFOX2, RBM12, RBM12B, RBM15B, RBM25, RBM26, RBM3, RBM39, RBM4, RBM47, RBP1, RBPJ, RBPMS, RBPMS2, RCC1, RCE1, RCHY1, RCN1, RCOR2, RDH14, REEP3, RER1, REST, REV1, REXO1, RFT1, RFXANK, RHNO1, RHOA, RHOG, RIC8A, RIDA, RIMKLB, RIMS2, RIOK3, RLF, RMDN1, RMI1, RNASET2, RND2, RND3, RNF126, RNF149, RNF20, RNF214, RNF220, RNH1, RNPS1, ROGDI, ROMO1, RPA1, RPIA, RPL11, RPL13A, RPL14, RPL18, RPL19, RPL27A, RPL3, RPL31, RPL37, RPL4, RPL5, RPL7A, RPL9, RPLP2, RPP38, RPRD2, RPS13, RPS2, RPS27A, RPUSD1, RPUSD3, RRM2, RRP1, RRP12, RRP1B, RRP36, RSF1, RSL1D1, RSRC2, RSRP1, RTKN2, RTN4, RUNX1T1, RUVBL1, RWDD4, RYK, SAC3D1, SAE1, SAFB, SAMD4B, SARS2, SART1, SBNO1, SCAF1, SCAF4, SCAMP4, SCARB2, SCG3, SCG5, SCRIB, SCRN1, SCYL1, SDC1, SDC4, SDF2, SDHA, SEC11A, SEC13, SEC23A, SEC24C, SEL1L3, SEMA3A, SEMA4D, SENP3, SENP6, SEPHS1, SERINC2, SERPINB9, SERPINF1, SERPING1, SET, SETD2, SETD5, SEZ6L2, SF3A1, SF3A2, SF3A3, SGO1, SHKBP1, SHROOM3, SIAH1, SIGIRR, SIPA1L1, SKIC3, SKIC8, SLBP, SLC12A9, SLC25A22, SLC25A23, SLC25A6, SLC29A1, SLC35B1, SLC35B2, SLC39A14, SLC39A6, SLC44A2, SLC4A2, SLC4A7, SLC6A8, SLC71A2, SLC75A1, SLC7A3, SLF1, SLMAP, SLX9, SMARCA4, SMARCC1, SMARCC2, SMARCD2, SMIM14, SMIM15, SMIM20, SNAP29, SNN, SNRNP25, SNRPB, SNRPD1, SNRPD2, SNRPN, SNTB2, SNU13, SNUPN, SNX12, SNX2, SNX4, SNX5, SNX6, SNX8, SOCS2, SOCS4, SORBS3, SORL1, SOX11, SOX12, SPAG9, SPATS2, SPCS1, SPCS2, SPEN, SPG11, SPIN1, SPINT1, SPP1, SPRING1, SPRY4, SPRYD4, SPSB3, SPTBN1, SREBF1, SREBF2, SRM, SRRM1, SRRM2, SRRT, SRSF7, SS18L2, SSBP4, SSR1, SSR4, SSU72, STAM, STARD3NL, STAU1, STK25, STK38L, STMN3, STRBP, STRN4, STUB1, SUB1, SUN1, SV2A, SYMPK, SYNE2, SYNGAP1, SYNRG, SYS1, SZRD1, TACC2, TAF1, TAF10, TAF15, TAF1B, TAF1D, TAF3, TAF5, TAF9, TAGLN, TALDO1, TARDBP, TARS2, TAX1BP3, TBC1D14, TBC1D4, TBCB, TBCC, TBCD, TBK1, TBL1X, TBL3, TBPL1, TCEAL4, TCF3, TCF4, TCF7L1, TCFL5, TCP1, TCTN3, TEAD1, TEAD2, TEAD4, TECR, TENM3, TES, TEX10, TGIF1, TGIF2, THADA, THAP4, THRAP3, TICRR, TIMM10B, TIMM22, TJP1, TJP2, TKT, TLE1, TLE4, TLN1, TM9SF1, TM9SF3, TMBIM4, TMBIM6, TMED1, TMEM123, TMEM125, TMEM141, TMEM147, TMEM14B, TMEM161A, TMEM165, TMEM18, TMEM184B, TMEM205, TMEM254, TMEM256, TMEM259, TMEM47, TMEM50A, TMEM64, TMEM87A, TMOD3, TMSB15A, TMTC3, TNIP2, TNRC6B, TOMM5, TOP1, TOPORS, TOX3, TP53, TP53BP1, TP53BP2, TP53I13, TP53I3, TP53RK, TPBG, TPGS2, TPI1, TPM4, TPX2, TRABD, TRAF7, TRAM1, TRAPPC5, TRIM13, TRIM24, TRIM37, TRIM59, TRIM65, TRIO, TRIOBP, TRIP13, TRIT1, TRMT112, TRMT2A, TRNP1, TSC1, TSC22D1, TSEN54, TSPAN3, TSPAN4, TSSC4, TTC19, TTC3, TTK, TTLL12, TTYH3, TUBA1A, TUBA1B, TUBA1C, TUBB2B, TUG1, TULP3, TXN, TXNDC5, TXNL1, TYMS, TYRO3, TYW1, TYW3, U2AF2, UACA, UBA1, UBA52, UBALD1, UBB, UBE2B, UBE2D2, UBE2E1, UBE2E2, UBE2G2, UBE2I, UBE2J2, UBE2L3, UBE2M, UBE2O, UBE2V2, UBFD1, UBL7, UBR4, UBR5, UBR7, UBTD1, UBTF, UBXN2A, UFL1, UGP2, UHRF1, UHRF2, UPF1, UQCC2, UQCC4, UQCR11, UQCRFS1, URI1, UROS, USB1, USP13, USP14, USP15, USP25, USP32, USP36, USP37, USP39, USP47, USP48, USP7, UTP14A, UTP6, VAMP8, VARS1, VASP, VAT1, VCAN, VCL, VCP, VDAC3, VEGFA, VHL, VKORC1L1, VPS13A, VPS28, VPS35, VPS37A, VPS53, VRTN, VSNL1, VWA1, WAC, WASF1, WBP11, WDR18, WDR41, WDR43, WDR46, WDR6, WDR82, WEE1, WNK1, WRAP53, WRN, WWC2, XPO1, XPO5, XPO6, XPOT, XRN2, XTBD1, YBEY, YBX1, YES1, YIF1A, YIPF4, YTHDC1, YWHAB, YWHAE, YY1, ZBED1, ZBED11, ZBED5, ZBTB1, ZBTB12, ZBTB7A, ZC3H13, ZC3H4, ZDHHC20, ZDHHC5, ZDHHC7, ZFAND5, ZFHX2, ZFR, ZMYM1, ZMYM4, ZMYND8, ZNF106, ZNF138, ZNF217, ZNF219, ZNF22, ZNF24, ZNF302, ZNF33A, ZNF358, ZNF384, ZNF398, ZNF414, ZNF445, ZNF462, ZNF48, ZNF480, ZNF507, ZNF526, ZNF544, ZNF551, ZNF574, ZNF652, ZNF706, ZNF714, ZNF718, ZNF721, ZNF738, ZNF766, ZNF770, ZNF787, ZNF808, ZNF850, ZNRF1, ZNRF3, ZWILCH

Column: mmc10.xlsx-ST4-2_Pilot_Guides-Target
Genes (319): AANAT, ABCE1, ABRA, ACTBL2, AFG2A, AGR3, AHNAK2, ALG14, ANAPC1, ANKRA2, ANKRD28, ANKRD36C, ANKRD55, AP5Z1, ARHGAP18, ARID2, ARPC1B, ARPC5L, ATP1A4, ATP5PO, ATP6V1C1, ATP6V1C2, ATP6V1H, AVPR2, B2M, B3GAT3, BANF1, BBS9, BCAS2, BCL6B, BEND7, BLOC1S5, BPIFB6, CAPSL, CASZ1, CBLN3, CCDC102B, CCDC86, CCP110, CCT3, CCT4, CDAN1, CDC16, CDC23, CDC42EP5, CDH4, CDT1, CEMIP, CENPA, CENPC, CENPN, CEP295, CEP350, CES2, CES4A, CFI, CGAS, CGN, CHEK1, CHML, CHTF18, CNIH2, CNOT6L, COG8, COL2A1, COPB2, CPXCR1, CSE1L, CSTF3, CSTPP1, CTNNA1, CWC22, CYB5R4, DARS1, DCAF13, DDIT4, DDX18, DDX47, DIMT1, DMAP1, DNAH12, DNASE1, DNTTIP2, DPP6, DPPA3, EARS2, EFCAB11, EFCAB9, EIF1AX, EIF2B4, EIF4EBP1, EOLA1, EPN3, ERCC1, EVA1B, EXOC1, EXOC3L1, F9, FAM133A, FAM204A, FANCF, FANCG, FANCI, FBL, FBXL15, FGFR4, FRMD6, FSHR, GDPD2, GEMIN5, GEMIN7, GEMIN8, GGPS1, GIMAP2, GINS4, GMNN, GNPAT, GPN3, GTF2H4, GYS1, HACD2, HACL1, HAUS3, HDHD5, HGSNAT, HOXD8, HP, HPS5, HSD3B1, HSDL2, ICE2, IMMP1L, INA, INCENP, INPP4B, INTS15, INTS3, INTS4, INTS5, INTS7, KIAA1586, KIFBP, KLF4, KRTAP21-2, KRTAP4-7, L1TD1, LAPTM4B, LIN52, LRRIQ1, MAFF, MAP3K2, MCM3AP, MCTS1, MED30, MED4, MED6, MEIS1, MEMO1, MKRN2, MRPS22, MRPS35, MT1B, MTPAP, MTREX, MYO6, NANOG, NBAS, NCAPD3, NDOR1, NELL1, NIP7, NIT1, NMD3, NOP16, NRCAM, NUP85, NUP93, OGFOD1, OR11H4, OR2AP1, OR4F17, OR5AK2, OR8H2, ORC2, ORC3, OXSM, PAF1, PAGE3, PAK5, PAQR6, PDGFD, PDLIM4, PF4V1, PFDN2, PFDN6, PISD, PITX2, PLRG1, PLSCR4, PLXNA1, POLR1B, POLR2A, POMP, POT1, POU5F1, PPA2, PPHLN1, PPP3R2, PPWD1, PRKDC, PRPF38A, PRSS54, PRUNE2, PSG6, PSMB11, PSMB6, PUS7, PYCR3, RAB8A, RABGEF1, RAD50, RAD9A, RBM48, RGPD5, RIBC2, RLN3, RNF2, RNPC3, ROBO4, RPL13A, RPL15, RPL23, RPL3, RPLP1, RPS2, RPS23, RPS5, RTL10, SEC13, SEC61A1, SEPTIN7, SF3B4, SH2D1A, SHISA3, SLC10A4, SLC13A4, SLC25A2, SLC25A26, SLC2A14, SLC38A11, SLC39A9, SMOX, SNRNP25, SNRNP27, SNRPC, SNX10, SPCS2, SPINT3, SQOR, SRP72, STAT3, STKLD1, STT3A, SUGT1, SUPT6H, TAF1C, TAGAP, TARS2, TCF12, TFAP4, TFB1M, THEM4, TIMM22, TIRAP, TLR6, TM4SF4, TMEM191C, TMEM214, TMEM234, TMEM80, TMPRSS11E, TMSB4X, TMX2, TNFAIP8, TNFSF18, TRAM1L1, TRAPPC5, TRH, TRIM61, TRMT11, TRMT5, TRNAU1AP, TSBP1, TSLIG3B, TUBE1, TULP4, TYW2, URM1, USP27X, UTP25, VCP, VMP1, VPS45, VTA1, WARS1, XPO1, XRCC2, XRN2, ZAR1L, ZBTB20, ZC3H11D, ZC3H13, ZEB2, ZFP14, ZFP41, ZNF181, ZNF273, ZNF324B, ZNF692
